Gene lists read by software from the paper's tables and supplementary files (Rummagene). Names were converted to human gene symbols, whatever the organism studied; row order is not kept.

Genes (33): ATXN3, BAP1, CYLD, EIF3F, EIF3H, JOSD1, PAN2, PSMD14, PSMD7, STAMBP, TNFAIP3, UCHL1, UCHL3, USP1, USP10, USP11, USP13, USP14, USP15, USP16, USP2, USP20, USP3, USP34, USP39, USP4, USP5, USP6, USP7, USP8, USP9X, USP9Y, USPL1
Column: 41467_2022_35469_MOESM1_ESM.pdf-0-Current_Symbol
Caption: expression regulators. Among these, PRDM1 showed the highest correlation with PD-L1 expression (Supplementary Fig. **1a**)  Supplementary Information

Genes (33): ATG4B, COPS5, COPS6, OTUB1, OTUD4, OTUD5, OTUD6B, OTUD7B, PARP11, SENP1, SENP3, SENP6, SENP7, STAMBPL1, UCHL5, USP18, USP19, USP21, USP22, USP24, USP25, USP28, USP29, USP31, USP33, USP35, USP36, USP37, USP40, USP47, USP49, YOD1, ZRANB1
Column: 41467_2022_35469_MOESM1_ESM.pdf-0-Current_Symbol_1
Caption: expression regulators. Among these, PRDM1 showed the highest correlation with PD-L1 expression (Supplementary Fig. **1a**)  Supplementary Information

Genes (29): ATG4A, ATXN3L, BRCC3, JOSD2, MPND, MYSM1, OTUB2, OTUD1, OTUD6A, OTUD7A, SENP2, SENP5, TAF1D, USP12, USP17L2, USP26, USP30, USP32, USP38, USP42, USP43, USP44, USP45, USP46, USP48, USP50, USP51, USP54, VCPIP1
Column: 41467_2022_35469_MOESM1_ESM.pdf-0-Current_Symbol_2
Caption: expression regulators. Among these, PRDM1 showed the highest correlation with PD-L1 expression (Supplementary Fig. **1a**)  Supplementary Information

Genes (95): ATG4A, ATG4B, ATXN3, ATXN3L, BAP1, BRCC3, COPS5, COPS6, CYLD, EIF3F, EIF3H, JOSD1, JOSD2, MPND, MYSM1, OTUB1, OTUB2, OTUD1, OTUD4, OTUD5, OTUD6A, OTUD6B, OTUD7A, OTUD7B, PAN2, PARP11, PSMD14, PSMD7, SENP1, SENP2, SENP3, SENP5, SENP6, SENP7, STAMBP, STAMBPL1, TAF1D, TNFAIP3, UCHL1, UCHL3, UCHL5, USP1, USP10, USP11, USP12, USP13, USP14, USP15, USP16, USP17L2, USP18, USP19, USP2, USP20, USP21, USP22, USP24, USP25, USP26, USP28, USP29, USP3, USP30, USP31, USP32, USP33, USP34, USP35, USP36, USP37, USP38, USP39, USP4, USP40, USP42, USP43, USP44, USP45, USP46, USP47, USP48, USP49, USP5, USP50, USP51, USP54, USP6, USP7, USP8, USP9X, USP9Y, USPL1, VCPIP1, YOD1, ZRANB1
Column: 41467_2022_35469_MOESM4_ESM.xlsx-Figure_4-Unnamed_1

Paper: PMC9744896
